Paper: PMC11099382
Gene lists read by software from the paper's tables and supplementary files (Rummagene). Names were converted to human gene symbols, whatever the organism studied; row order is not kept.

Column: mmc2.csv--Gene
Genes (8): AQP2, AQP5, AQP6, ASIC1, BCDIN3D, FAIM2, LIMA1, RACGAP1

Column: mmc4.csv--Gene
Genes (41): ACTC1, ACTG2, CCDC152, CSRP1, FSIP2, GDA, GNA14, GPRASP3, H4C6, IRS4, LPAR3, MAGI2, PCDHB15, PCDHB5, PCDHGB4, PCSK5, PHETA2, PKIB, PNPLA4, POTEF, POTEI, SEC14L4, SLC38A4, SLC39A4, SYT11, SYT5, TCEAL3, TCEAL5, TOGARAM2, TSPYL5, XKR4, ZC3HAV1L, ZFP3, ZNF229, ZNF253, ZNF502, ZNF506, ZNF654, ZNF680, ZNF726, ZXDA

Column: mmc8.csv--Motif_NAME
Genes (582): ALX3, ARGFX, ARNT2, ASCL1, ATF2, ATF3, ATF4, ATF6, ATF7, ATOH7, BACH1, BACH2, BARHL1, BARHL2, BARX1, BARX2, BATF, BATF3, BCL6, BCL6B, BHLHA15, BHLHE22, BHLHE23, BHLHE40, BHLHE41, BNC2, BSX, CDX1, CDX2, CDX4, CEBPA, CEBPB, CEBPD, CEBPE, CEBPG, CLOCK, CREB1, CREB3, CREB3L1, CREB3L4, CREM, CTCFL, CUX1, CUX2, DBP, DLX1, DLX6, DMRT3, DMRTA1, DMRTA2, DMRTC2, DPRX, DRGX, DUX4, DUXA, E2F2, E2F3, E2F4, E2F6, E2F7, E2F8, EBF1, EBF3, EGR1, EGR2, EGR3, EGR4, EHF, ELF1, ELF2, ELF3, ELF4, ELK1, ELK3, ELK4, EMX1, EMX2, EN1, EN2, EOMES, ERF, ESR1, ESR2, ESRRA, ESRRB, ESX1, ETS1, ETS2, ETV1, ETV2, ETV3, ETV4, ETV5, ETV6, ETV7, EVX1, EVX2, FERD3L, FEV, FIGLA, FLI1, FOS, FOSL1, FOSL2, FOXA1, FOXA2, FOXA3, FOXB1, FOXC1, FOXC2, FOXD1, FOXD2, FOXD3, FOXE1, FOXF2, FOXG1, FOXH1, FOXI1, FOXK1, FOXK2, FOXL1, FOXN3, FOXO4, FOXO6, FOXP1, FOXP2, FOXP3, GABPA, GATA1, GATA2, GATA4, GATA5, GATA6, GBX1, GBX2, GCM1, GCM2, GFI1, GLI3, GLIS1, GLIS2, GLIS3, GMEB2, GRHL1, GRHL2, GSC, GSC2, GSX1, GSX2, HAND2, HES1, HES2, HES5, HES6, HES7, HESX1, HEY1, HEY2, HIC2, HIF1A, HINFP, HLF, HMBOX1, HNF1A, HNF1B, HNF4A, HNF4G, HOXA1, HOXA10, HOXA2, HOXA4, HOXA5, HOXA6, HOXA7, HOXA9, HOXB13, HOXB2, HOXB3, HOXB4, HOXB5, HOXB6, HOXB7, HOXB8, HOXB9, HOXC10, HOXC11, HOXC12, HOXC13, HOXC4, HOXC8, HOXC9, HOXD10, HOXD11, HOXD12, HOXD3, HOXD4, HOXD8, HOXD9, HSF1, HSF2, HSF4, IKZF1, INSM1, IRF2, IRF3, IRF4, IRF5, IRF6, IRF7, IRF8, IRF9, ISL2, ISX, JDP2, JUN, JUNB, JUND, KLF1, KLF10, KLF11, KLF12, KLF13, KLF14, KLF15, KLF16, KLF17, KLF2, KLF3, KLF4, KLF5, KLF6, KLF7, KLF9, LBX1, LBX2, LHX2, LHX5, LHX6, LHX9, LMX1A, LMX1B, MAF, MAFA, MAFF, MAFK, MAX, MAZ, MEF2A, MEF2B, MEF2C, MEF2D, MEIS1, MEIS2, MEIS3, MEOX1, MEOX2, MGA, MITF, MIXL1, MLX, MLXIPL, MNT, MNX1, MSANTD3, MSC, MSX1, MSX2, MTF1, MXI1, MYB, MYBL2, MYC, MYCN, MYF5, MYF6, MYOD1, MYOG, MZF1, NEUROD1, NEUROG1, NEUROG2, NFATC3, NFATC4, NFE2, NFIA, NFIB, NFIC, NFIL3, NFIX, NFKB1, NFKB2, NFYA, NFYB, NFYC, NHLH1, NHLH2, NKX2-2, NKX2-3, NKX2-4, NKX2-5, NKX2-8, NKX6-1, NKX6-2, NKX6-3, NOTO, NR1D1, NR1D2, NR1I2, NR1I3, NR2C1, NR2C2, NR2F1, NR2F2, NR2F6, NR3C1, NR3C2, NR4A1, NR4A2, NR6A1, NRL, OLIG1, OLIG2, OLIG3, ONECUT1, ONECUT2, ONECUT3, OSR1, OSR2, OTX1, OTX2, OVOL1, OVOL2, PATZ1, PAX1, PAX2, PAX3, PAX4, PAX5, PAX6, PAX9, PBX1, PBX2, PBX3, PDX1, PHOX2A, PHOX2B, PITX1, PITX2, PITX3, PKNOX1, PKNOX2, PLAG1, PLAGL2, POU1F1, POU2F1, POU2F2, POU2F3, POU3F1, POU3F2, POU3F3, POU3F4, POU4F1, POU4F2, POU4F3, POU5F1, POU5F1B, POU6F1, POU6F2, PPARD, PPARG, PRDM1, PRDM9, PROP1, PROX1, PRRX1, PRRX2, RARA, RARB, RARG, RAX, RAX2, RBPJ, REL, RELA, RELB, REST, RFX1, RFX2, RFX3, RFX4, RFX5, RFX7, RHOXF1, RORA, RORB, RORC, RREB1, RUNX2, RUNX3, RXRB, RXRG, SATB1, SCRT1, SCRT2, SHOX, SIX1, SIX2, SMAD2, SMAD3, SMAD5, SNAI1, SNAI2, SNAI3, SOHLH2, SOX10, SOX12, SOX13, SOX14, SOX15, SOX18, SOX2, SOX21, SOX4, SOX8, SOX9, SP1, SP2, SP3, SP4, SP5, SP8, SP9, SPDEF, SPIB, SPIC, SREBF1, SREBF2, SRF, SRY, STAT1, STAT3, TBR1, TBX1, TBX15, TBX18, TBX19, TBX2, TBX20, TBX21, TBX3, TBX4, TBX5, TBXT, TCF12, TCF21, TCF3, TCF4, TCF7, TCF7L1, TCF7L2, TCFL5, TEAD1, TEAD2, TEAD3, TEAD4, TEF, TFAP2A, TFAP2B, TFAP2C, TFAP2E, TFAP4, TFCP2, TFDP1, TFE3, TFEB, TFEC, TGIF1, TGIF2, TGIF2LX, TGIF2LY, THAP1, THRA, THRB, TLX2, TP53, TP63, TRPS1, TWIST1, UNCX, USF1, USF2, VAX1, VAX2, VENTX, VEZF1, VSX1, VSX2, XBP1, YY2, ZBED2, ZBTB12, ZBTB14, ZBTB18, ZBTB26, ZBTB32, ZBTB33, ZBTB6, ZBTB7A, ZBTB7B, ZBTB7C, ZEB1, ZFP14, ZFP42, ZFP57, ZIC1, ZIC4, ZIC5, ZIM3, ZKSCAN1, ZKSCAN3, ZKSCAN5, ZNF135, ZNF136, ZNF140, ZNF143, ZNF148, ZNF16, ZNF189, ZNF211, ZNF214, ZNF24, ZNF257, ZNF263, ZNF274, ZNF281, ZNF282, ZNF317, ZNF320, ZNF324, ZNF331, ZNF341, ZNF343, ZNF354A, ZNF354C, ZNF382, ZNF384, ZNF410, ZNF416, ZNF417, ZNF418, ZNF449, ZNF454, ZNF460, ZNF528, ZNF530, ZNF549, ZNF574, ZNF582, ZNF610, ZNF652, ZNF667, ZNF669, ZNF675, ZNF680, ZNF682, ZNF684, ZNF692, ZNF701, ZNF707, ZNF708, ZNF740, ZNF75D, ZNF76, ZNF768, ZNF784, ZNF8, ZNF816, ZNF85, ZNF93, ZSCAN29, ZSCAN31, ZSCAN4
